Paper: PMC4288165
Source: Rummagene, which extracts columns of genes from supplementary tables. Genes are given as human symbols even where the study used another organism, and not in the table's order.

Column: supp_gku1265_nar-02512-m-2014-File007.pdf-6-Unnamed_0
Caption: SUPPLEMENTARY DATA
Genes (7): C12orf57 C4A C5 C6 C7 C9 SUPT20H
